Gene lists read by software from the paper's tables and supplementary files (Rummagene). Names were converted to human gene symbols, whatever the organism studied; row order is not kept.

Genes (300): ABHD12, ABRACL, ACOT8, ADIRF, ADISSP, ADRM1, AHCY, ALKBH3, ANO9, AREG, ARFGAP1, ARFRP1, ARHGAP45, ARID3A, ARL4A, ARMC1, ASCL2, ASPSCR1, ASXL1, ATP5F1E, ATP6V1H, ATP9A, AURKA, AVL9, AXIN2, BCAP31, BCL2L1, BLCAP, BNIP5, BOP1, C1GALT1C1, C2, C8orf33, CAPZA2, CARS2, CCDC34, CCDC85B, CCL20, CCT6A, CDC16, CDC25B, CDK4, CDK5RAP1, CDK8, CEBPB, CHCHD7, CHD6, CHMP4C, COMMD6, COMMD7, COPS5, COX19, CPNE1, CSE1L, CSNK2A2, CTNNBL1, CTSA, CTSH, CXCL14, CXCL3, CYB5B, CYP2S1, CYP2W1, DAB2, DARS1, DCAF13, DDAH2, DDX27, DEFA6, DIDO1, DKC1, DNAJC15, DNAJC5, DNTTIP1, DPEP1, DPM1, DYNLRB1, EDEM2, EDN1, EEPD1, EIF2S2, EIF3E, EIF3H, EIF6, EMD, EPB41L1, EPB41L5, EREG, ERGIC3, ESF1, EXOSC5, FARP1, FASTKD4, FBL, FERMT1, FGGY, FMR1, FN1, FNTA, FTL, FUNDC2, GABRE, GAL, GGH, GID8, GLA, GNPDA1, GOLGA7, GPALPP1, GPCPD1, GPSM2, GTF2F2, GTF2IRD1, GTF3A, HELZ2, HIBADH, HM13, HSD17B10, HUS1, IFITM1, IFT52, IGBP1, IMMP2L, IPO5, IRS2, KPNA3, KRT23, LAGE3, LAMP2, LAPTM4B, LAS1L, LCN15, LDHB, LY6G6F-LY6G6D, LYPLA1, MALSU1, MAPRE1, MCTS1, MED30, MED4, MICU2, MPLKIP, MRGBP, MRPL13, MRPS17, MRPS24, MRPS31, MYC, NAA10, NAA20, NAE1, NCBP2, NCOA3, NDFIP2, NDRG3, NEK3, NELFCD, NEU1, NFS1, NHLRC3, NIP7, NIT2, NKAP, NKD1, NSDHL, NUDT4, NUP42, NXT1, OGFR, OSBPL2, OSER1, PAK1IP1, PAN3, PARD6B, PCID2, PCIF1, PCMTD2, PDP1, PDPK1, PDRG1, PEPD, PET117, PEX16, PFDN4, PGRMC1, PHF20, PIGU, PLAGL2, PLCB4, PLIN2, PLTP, PMEPA1, POFUT1, POLR1F, PQBP1, PRAP1, PRELID3B, PRKDC, PROSER1, PROX1, PRPF6, PRR15, PRSS23, PSMA7, PSPH, PTPRO, QPRT, RAB20, RAB22A, RAB5IF, RAE1, RALGAPB, RALY, RB1CC1, RBIS, RBM39, RBMX2, RIDA, RNASEH2B, RNF113A, RNF114, RNF170, RNF43, RNF6, RP9, RPIA, RPN2, RPRD1B, RPUSD1, RRP9, RRS1, RTF2, RUBCNL, SCAND1, SCARB1, SCML1, SERINC3, SERPINE2, SINHCAF, SLC20A2, SLC29A1, SLC2A8, SLC35H1, SLC38A5, SLC3A2, SLC52A2, SLC5A6, SLC7A6, SMIM26, SNRPB, SNRPB2, SOX4, SPATA13, SPRYD7, STAU1, STK4, STRAP, STX16, SUCLA2, SUPT20H, SYS1, TBC1D4, TCF7, TIMM17B, TIMM8A, TIMP3, TNNC2, TOMM34, TOP1MT, TP53RK, TPD52L2, TPX2, TRAP1, TRIB3, TRPC4AP, TSC22D1, TSPAN6, TXLNG, TXNDC9, UBA2, UBAC2, UBE2C, UCHL3, UCKL1, UPF3A, UTP14A, UTP23, UTP4, VAPB, VBP1, VMA21, XRN2, YAE1, YTHDF1, YWHAB, ZC3H13, ZDHHC9, ZFAND1, ZMYND8, ZNF503
Column: 41592_2026_3237_MOESM4_ESM.xlsx-Supplementary_Table_5-Supplementary_Table_5_iCMS_markers

Genes (277): ABHD3, ABO, ACADS, ACER3, AGR2, AGR3, AHNAK, AKAP13, AKAP19, AKR7A3, AKT1, ALDH6A1, ALDOB, AMN, ANG, ANPEP, ANXA13, ARSA, ASAP2, ASRGL1, ATP2A3, ATP5F1A, ATP8A1, ATP8B1, B3GALT5, B3GNT7, BAIAP2L2, BCAS1, BTBD6, C12orf57, C18orf32, CA12, CA2, CA7, CAMK2D, CANT1, CARD16, CASZ1, CCAR2, CCDC68, CCNG2, CDC42EP5, CDC50B, CDKN2B, CEP70, CHCHD10, CHD3, CKAP4, CLCA1, CLCA4, CLSTN1, COPG1, CRACR2B, CREB3L1, CRELD2, CRIP1, CTSE, CXXC1, CYSTM1, DEGS2, DENND2A, DGLUCY, DHRS1, DIP2A, DMBT1, DOCK5, EDEM3, ELAPOR1, ENOSF1, ENTPD8, ERGIC1, ERN2, FA2H, FABP2, FAM107B, FAM114A1, FBXW5, FCGBP, FFAR4, FGFBP1, FLII, FOXA1, FOXA3, FOXP1, FRMD4B, GALNT1, GALNT12, GALNT5, GALNT7, GBA2, GBP3, GCNT3, GNAQ, GOLM1, GOLM2, GPRIN3, GPT, GSDMB, GSKIP, GSN, GSR, GSTZ1, HEPACAM2, HES4, HID1, HIF1A, HIPK1, HIPK2, HSD17B2, IER3IP1, IFI27L1, IGFBP2, IL18, IL1R2, IMPA2, IMPACT, IQGAP2, ITLN1, KCNK1, KCTD12, KLF2, KLF9, KLK1, L1TD1, LAMA3, LGALS2, LGR4, LIMA1, LMAN1, LMF2, LMNA, LMO4, LPCAT4, LRP10, LRRC26, LXN, MAPRE2, MATN2, MBP, MCU, MFHAS1, MIA2, MIA3, MLPH, MMP28, MPDU1, MPPE1, MUC1, MUC2, MUC4, MUC5B, MYO5C, NAA38, NBL1, NDRG2, NDUFV2, NEO1, NEU4, NFIC, NHSL3, NPDC1, NPTN, NR3C2, NR4A2, NUCB2, NUDT8, NUMB, P2RX4, PADI2, PALLD, PAPSS2, PCM1, PDE4DIP, PDLIM5, PIAS2, PIGR, PLA2G10, PLA2G2A, PLAC8, PLLP, POLD3, PPP1R12B, PPP2CB, PPP3CA, PPP4R1, PTAR1, PTGFRN, PTPN18, PTPRF, PTPRH, PYY, QSOX1, RAP1GAP, RARRES1, RASD1, RASSF6, RCOR1, REG1A, REG1B, REG4, RELCH, REP15, RETNLB, RGMB, RHBDL2, RHOBTB3, RIOK3, RNASE1, RNF11, RNF138, RNF19B, S100A14, SAMD5, SCNN1A, SCP2, SEC24D, SERPINA1, SGMS2, SH3BGRL3, SHROOM3, SIPA1L2, SLC22A23, SLC25A37, SLC28A2, SLC35A1, SLC37A1, SLC4A4, SLC66A2, SLC6A14, SLC9A1, SLC9A2, SMAD2, SMAD4, SMCHD1, SMCO4, SMIM14, SMIM31, SMPDL3A, SOCS6, SPDEF, SPINK4, SPON1, SPRED1, ST3GAL4, ST6GALNAC1, STING1, STXBP5, STXBP6, SYT13, TC2N, TCEA3, TCIRG1, TENT5A, TFF3, TLN2, TMED10, TMED7, TMEM263, TNFRSF11A, TNIK, TOR4A, TP53I3, TPSG1, TRIP11, TSPAN1, TSPAN13, TUBB2A, TYMS, UGDH, UGT2B17, UGT8, UNC13B, VAMP2, VAPA, VILL, VSIG2, ZNF24
Column: 41592_2026_3237_MOESM4_ESM.xlsx-Supplementary_Table_5-Unnamed_1

Genes (70): ADAM9, AGRN, ANKRD36C, ANXA1, AOPEP, AQP3, ATL3, ATP1B1, BNIP3L, C4BPB, CA9, CCN1, CD55, CDC42EP1, CDKN2A, CFD, CLU, COL16A1, COXFA4L2, CTNNBIP1, DEPP1, DNAJC10, DPYSL2, DUSP4, EGLN3, EPS8L1, F3, FUT8, GFUS, IFI16, IFI6, KDELR3, KLK11, KRT7, LIPG, LPIN1, LYZ, ME1, MMP7, MUC17, MUC5AC, MYOF, PFKP, PLAAT4, PMP22, PPP6R1, PRSS2, RAB15, RAMP1, RASL11A, REG3A, RGS10, RGS2, S100A13, S100P, SDR16C5, SERPINB5, SEZ6L2, STIM2, SYTL1, TFF1, TFF2, TM4SF4, TMEM92, TNFRSF10B, TPGS1, TRIM29, TVP23B, TYMP, WARS1
Column: 41592_2026_3237_MOESM4_ESM.xlsx-Supplementary_Table_5-Unnamed_2

Genes (54): A1CF, AIFM3, AKAP1, AQP8, ARSL, ATP10B, CA4, CDHR1, CDX2, CEACAM7, CEBPA, CFTR, CHP2, CKB, DDC, ESPN, FABP1, FCGRT, GJB1, GPR15LG, HNF4A, ID1, KLC4, MAPK13, MAVS, MEP1A, MOGAT3, MS4A12, NOX1, NUAK2, NXPE4, PCSK1N, PHYH, PID1, PKIG, PM20D2, PPP1R14D, RETREG1, SATB2, SELENOP, SEMA5A, SHD, SLC26A2, SLC26A3, SLC39A5, SMAP1, SPINK1, ST6GAL1, TFCP2L1, THBS1, TLE2, UGT2A3, VAV3, ZBTB10
Column: 41592_2026_3237_MOESM4_ESM.xlsx-Supplementary_Table_5-Unnamed_3

Paper: PMC13645621
